Gene lists read by software from the paper's tables and supplementary files (Rummagene). Names were converted to human gene symbols, whatever the organism studied; row order is not kept.

Genes (1895): ABCA1, ABCA3, ABCA8, ABCB10, ABCC4, ABHD12, ABLIM3, ABTB2, ACADSB, ACKR3, ACO1, ACOT1, ACOT9, ACSL1, ACSL3, ACSL4, ACSL5, ACSS3, ACTA2, ACTB, ACTBL2, ACTG1, ACTG2, ACTN1, ACTN2, ACTR10, ACTR1B, ACTR2, ACVRL1, ADAM12, ADAM17, ADAM19, ADAM23, ADAMTS1, ADAMTS13, ADAMTS2, ADAMTS4, ADAMTS5, ADAMTS6, ADAMTS9, ADAMTSL1, ADGRL2, ADGRL3, ADGRL4, ADK, ADM, ADM2, ADRA1D, AFAP1L2, AGBL2, AGT, AHR, AIG1, AIMP2, AK1, AK4, AK5, AKR1B1, AKR1C1, AKR1C2, AKR1C3, AKTIP, ALAS1, ALDH1L2, ALDH3A2, ALDH3B1, ALPK2, ALPL, ALS2, AMD1, AMIGO2, AMPD3, AMPH, ANKH, ANKRA2, ANKRD1, ANKRD10, ANKRD13A, ANKRD24, ANKRD33B, ANKRD34A, ANKRD35, ANKRD44, ANKRD52, ANLN, ANO1, ANO3, ANO4, ANO6, ANXA11, ANXA6, ANXA7, AOC3, AP1G2, AP2M1, APBA1, APBB2, APC, APOBEC3B, APOBEC3G, APOE, APOL1, APOL2, APOL3, APOL6, APPL2, AQP1, ARC, AREG, ARF6, ARHGAP10, ARHGAP11A, ARHGAP18, ARHGAP22, ARHGAP23, ARHGAP24, ARHGAP27, ARHGAP28, ARHGAP29, ARHGAP6, ARHGDIA, ARHGEF2, ARHGEF40, ARID3B, ARL1, ARL14, ARL4C, ARL6IP1, ARPC1A, ARPC2, ARPC3, ARPC4, ARRDC2, ARRDC3, ARSJ, ARSK, ASAP2, ASB1, ASB2, ASPH, ASPM, ATAD3A, ATF3, ATOH8, ATOSB, ATP10A, ATP13A3, ATP1B3, ATP2A3, ATP2B1, ATP2B4, ATP6V0D2, ATP6V0E1, ATP6V1A, ATP6V1D, ATP8B1, ATP8B4, AUP1, AURKB, AVEN, AVIL, AVPI1, B2M, B3GALT1, B4GALT2, B4GALT7, BAALC, BACE1, BAG3, BAIAP2L1, BAK1, BAMBI, BATF2, BAZ1B, BBC3, BCAR3, BCAT2, BCL2A1, BCL2L1, BCL3, BCL7A, BCL7B, BCL7C, BDH2, BDKRB1, BDKRB2, BEND6, BEST1, BET1, BEX1, BEX2, BEX4, BFAR, BGN, BHLHE41, BICC1, BIRC3, BIRC5, BLCAP, BLNK, BMAL2, BMF, BMP2, BMP4, BMP5, BMP6, BMPR2, BOP1, BRCA2, BRD8, BRI3BP, BST2, BTBD1, BTBD10, BTG1, BTG2, BTN2A1, BTN3A3, BUB1, BUB1B, C11orf24, C11orf96, C11orf98, C12orf60, C12orf75, C1QTNF1, C1QTNF7, C1R, C1RL, C1S, C1orf115, C1orf21, C2, C2CD2, C3, C6orf132, C7, CA9, CABLES1, CACNA2D2, CALD1, CALM1, CALU, CAMK1, CAMK2D, CAMK4, CAMKK2, CAP1, CAPN2, CAPZA2, CAPZB, CASP1, CASP3, CASS4, CAV1, CAVIN1, CAVIN2, CAVIN4, CBLN3, CBS, CCBE1, CCDC102B, CCDC112, CCDC149, CCDC184, CCDC24, CCDC30, CCDC50, CCDC81, CCDC92, CCK, CCL2, CCL20, CCL3, CCL5, CCL7, CCN3, CCN4, CCNA2, CCNB1, CCND1, CCND2, CCNDBP1, CCNG1, CCNG2, CCNQ, CCNT1, CCNY, CCR7, CD163L1, CD1D, CD55, CD69, CD9, CDC20, CDC25B, CDC25C, CDC42, CDC42BPG, CDC42EP1, CDC45, CDCA2, CDCA3, CDCA5, CDH6, CDIN1, CDK1, CDK2, CDK2AP1, CDK6, CDKN1C, CDKN2B, CDKN2C, CDR2, CDV3, CEBPD, CEBPZOS, CELF2, CELSR3, CEMIP, CEND1, CENPE, CENPF, CENPH, CENPT, CENPW, CEP350, CEP55, CEP78, CERK, CES3, CFAP20DC, CFAP44, CFB, CFL1, CFTR, CH25H, CHCHD10, CHCHD2, CHEK1, CHFR, CHI3L2, CHKA, CHL1, CHMP1B, CHMP4C, CHP1, CHRM2, CHST3, CHSY3, CIMAP1B, CIT, CITED2, CKAP2L, CKS1B, CLASP2, CLCA2, CLDN15, CLDN7, CLEC14A, CLEC2B, CLGN, CLMP, CLSTN3, CMKLR1, CMPK2, CMYA5, CNIH1, CNKSR3, CNN1, CNN3, CNTRL, COBLL1, COL11A2, COL14A1, COL16A1, COL24A1, COL4A5, COL4A6, COL7A1, COLEC10, COLEC12, COLGALT2, COMMD2, COMMD7, COMP, COPZ2, COQ8A, CORIN, CORO1C, CORO2B, COTL1, COXFA4L3, CPA4, CPEB2, CPED1, CPLX4, CPM, CPNE3, CPPED1, CPT1A, CREBRF, CRISPLD2, CRYAB, CRYL1, CRYM, CSDC2, CSF1, CSF2, CSF3, CSGALNACT1, CSRNP1, CTDSPL, CTIF, CTNNBIP1, CTPS2, CTSK, CTSL, CTSS, CUL3, CUL7, CX3CL1, CXCL1, CXCL10, CXCL11, CXCL12, CXCL2, CXCL3, CXCL5, CXCL6, CXCL8, CXXC5, CYB5R1, CYB5R2, CYBRD1, CYFIP1, CYGB, CYP1A1, CYP1B1, CYP26B1, CYP2S1, CYP2U1, CYP3A7, CYP4V2, CYSTM1, CYTH3, DAZAP1, DBF4B, DBN1, DBNDD2, DCAF4L1, DCAF8, DCBLD2, DCDC2C, DCN, DDAH1, DDIT3, DDIT4, DDX60, DDX60L, DEPDC1, DEPP1, DESI1, DFFA, DGKA, DGLUCY, DHCR24, DHRS2, DHRS3, DHX29, DHX58, DIO2, DIPK2A, DIRAS1, DLG1, DLG3, DLGAP4, DLGAP5, DLL1, DLL4, DMKN, DMPK, DNAH5, DNAJA1, DNAJB4, DNAJB6, DNALI1, DNASE1L1, DNPEP, DNTTIP1, DOCK10, DOK5, DOLPP1, DOP1B, DPF3, DPH3, DPP4, DPYSL2, DRAM1, DRAXIN, DSP, DTNA, DTWD1, DTX3L, DTX4, DUSP14, DUSP15, DUSP3, DUSP4, DVL1, DVL2, DYNC2H1, DYNLL1, DYNLT3, DYNLT4, EBNA1BP2, EDIL3, EDN2, EDNRA, EDNRB, EEF1B2, EEF1E1, EEF2K, EEF2KMT, EFCAB12, EFCC1, EFNA1, EFNA5, EGR1, EGR3, EHD1, EHF, EIF2AK2, EIF3F, EIF3I, EIF3J, EIF4E2, EIF4EBP1, EIF4G2, EIF5A, EIF6, EIPR1, ELAPOR1, ELF1, ELF3, ELFN2, ELK3, ELMOD1, ELOVL1, ELOVL2, ELOVL7, EMD, EMP1, EMP3, ENC1, ENDOD1, ENO3, ENOPH1, ENOX1, ENPP1, EPAS1, EPG5, EPSTI1, ERAP2, ERCC1, ERCC2, EREG, ERN1, ERRFI1, ESD, ESYT2, ETHE1, ETV5, ETV7, EVA1A, EVI5, EXT1, EXTL1, EYA4, EZH2, EZR, F2R, FAAP100, FAIM2, FAM107B, FAM110B, FAM117B, FAM120A, FAM13A, FAM171A1, FAM180A, FAM227A, FAM3C, FAM43A, FAM50A, FAM89B, FAM8A1, FANCD2, FANCG, FANCI, FARP2, FARSB, FBLIM1, FBXL2, FBXO32, FBXW5, FBXW8, FCMR, FDCSP, FECH, FERRY3, FGD4, FGF1, FGF2, FGF5, FGF7, FGFR4, FGFRL1, FH, FHDC1, FHOD3, FKBP14, FLNC, FLRT3, FLT1, FMN1, FMNL1, FNDC3A, FNIP2, FOLR3, FOSB, FOXC2, FOXD1, FOXL1, FOXM1, FRMD5, FSCN1, FST, FSTL3, FTH1, FURIN, FZD2, G0S2, GABARAPL1, GABRA2, GABRB1, GADD45B, GADD45G, GALNT10, GALNT11, GALNT15, GALNT3, GALNT6, GAMT, GAREM1, GAS1, GAS2L1, GAS2L3, GAS6, GATA6, GBP2, GCH1, GDAP1, GDF15, GDI2, GDNF, GDPD5, GEM, GFPT2, GFUS, GGH, GGPS1, GGT5, GHR, GJC1, GJD3, GK, GLDN, GLI3, GLP2R, GLRX, GLUD1, GLUL, GNAI1, GNAS, GNB1, GNB2, GNB4, GNB5, GNG11, GNG2, GNPNAT1, GOLM2, GOLPH3L, GOSR2, GPC1, GPC2, GPC5, GPCPD1, GPNMB, GPR155, GPR37, GPR68, GPSM1, GPX8, GREM1, GRIK2, GRK5, GRPR, GSAP, GSPT1, GSTA4, GSTO2, GUCA1B, GUK1, H2AC25, H2AC6, H2AZ1, H4C16, H4C5, HADH, HAGH, HAP1, HBG2, HDAC5, HDGF, HDLBP, HEATR5A, HELZ2, HERC5, HERC6, HES1, HES7, HEY1, HFE, HGF, HHIP, HIF1A, HJURP, HK2, HLA-C, HLA-DMB, HMGA1, HMGB2, HMGN2, HMMR, HMOX1, HOXA3, HOXB2, HS3ST3A1, HS3ST3B1, HS6ST1, HSD11B1, HSD17B2, HSPA2, HSPA4L, HSPA8, HSPB1, HSPB7, HSPB8, HSPH1, HTRA1, HUNK, IAH1, ICAM1, ICMT, ID1, ID2, IDH2, IDO1, IER2, IER3, IFI16, IFI27, IFI35, IFI44, IFI44L, IFI6, IFIH1, IFIT1, IFIT2, IFIT3, IFIT5, IFITM1, IFITM3, IGFBP1, IGFBP4, IGFBP6, IGIP, IKBKE, IL11, IL13RA2, IL17RE, IL18R1, IL1A, IL1B, IL1R1, IL24, IL33, IL33R, IL36R, IL4I1, IL6, ILK, IMPDH1, INA, INF2, INHBA, INHBE, INPP5A, INPP5D, INSC, IP6K3, IQGAP3, IRAK2, IRAK3, IRAK4, IRF1, IRF7, IRF9, IRS2, ISG15, ISG20, ITGA3, ITGA4, ITGA6, ITGB8, ITPR1, ITPR3, ITPRID2, ITPRIP, JADE3, JAG1, JAZF1, JPT2, JUNB, JUP, KALRN, KAT2B, KATNBL1, KBTBD6, KBTBD7, KBTBD8, KCNA3, KCNE5, KCNJ15, KCNJ6, KCNK6, KCNMA1, KCNN2, KCNQ5, KCNS3, KCTD10, KCTD4, KCTD9, KDELR3, KDM1B, KDM6B, KDR, KHDRBS3, KIAA1191, KIAA1549, KIAA1549L, KIF11, KIF14, KIF15, KIF17, KIF18A, KIF18B, KIF20A, KIF22, KIF23, KIF2C, KIF4A, KIFC1, KIRREL3, KLC1, KLF10, KLF12, KLF15, KLF2, KLF6, KLF9, KLHDC7B, KLHL24, KNL1, KRT10, KRT17, KRT18, KRT19, KRT8, KRT80, KRTAP2-3, KYNU, L1CAM, LAMA2, LAMA3, LAMA4, LAMB1, LAMP3, LAP3, LASP1, LAYN, LBH, LDHA, LEPROT, LGALS3BP, LGALS9, LHFPL2, LIF, LIG1, LIMCH1, LIMS2, LIN7A, LIPG, LMO7, LNPK, LNX1, LOXL1, LOXL2, LPAR1, LPIN1, LRIG1, LRIG3, LRRC17, LRRC56, LRRC59, LRRC8A, LRRCC1, LRRFIP1, LRRK2, LSMEM1, LTB4R, LTBP2, LURAP1L, LUZP2, LY6E, LYPD1, LYPD3, LYPLA1, LZIC, LZTS1, MACIR, MACROH2A2, MAD2L1, MAFB, MAFF, MAGI1, MANBA, MAP1A, MAP1LC3A, MAP2K3, MAP3K12, MAP3K20, MAP3K3, MAP3K5, MAP3K8, MAP4K3, MAP7, MAPK8IP2, MAPKAP1, MARK3, MARVELD1, MB21D2, MBD2, MBNL1, MCAM, MCC, MCEE, MCFD2, MCM7, MCRIP1, MCTP1, MDK, MDM4, ME3, MEAK7, MED8, MEDAG, MEGF6, MEPCE, MEST, MET, METTL2A, METTL2B, METTL8, MEX3A, MFGE8, MFHAS1, MFSD2A, MFSD6, MGARP, MGP, MICA, MICAL2, MICALL1, MIDN, MIMS2, MINDY2, MKI67, MMD, MMP1, MMP12, MMP15, MMP3, MN1, MOB3A, MOB3B, MORF4L2, MOV10, MPC2, MPDU1, MPP4, MPRIP, MPST, MRGPRX3, MRNIP, MRPL18, MSANTD3, MSC, MSN, MSRB3, MT1F, MT1G, MT1H, MT1M, MT1X, MTHFD2, MTHFD2L, MTMR1, MTUS1, MX1, MX2, MXRA7, MXRA8, MYADM, MYH11, MYL9, MYLIP, MYO15B, MYO19, MYO1B, MYO1C, MYOF, MYOZ2, MYRF, N4BP2L1, NAALADL2, NAB1, NABP1, NACAD, NAGK, NALCN, NAMPT, NANS, NASP, NAV3, NBEAL2, NCAPD2, NCAPG, NCAPG2, NCAPH, NCOA7, NDC1, NDC80, NDEL1, NDFIP2, NDN, NDRG1, NDRG3, NDST1, NECAP1, NECTIN4, NEDD9, NEFL, NEFM, NEK2, NEK7, NEMP1, NES, NEURL1B, NEURL3, NFATC4, NFE2L2, NFKB2, NFKBIA, NFKBIE, NFKBIZ, NGF, NGFR, NHS, NHSL1, NINJ1, NIPAL3, NIPAL4, NKD2, NLN, NLRC5, NLRP10, NME1, NME4, NMRK1, NOTCH3, NPAS1, NPC1, NPC1L1, NPHP1, NPLOC4, NPPB, NPTN, NQO1, NQO2, NR1H3, NR2F2, NR3C2, NR4A2, NR4A3, NRBP2, NREP, NRG1, NRK, NRP2, NRXN3, NSF, NT5DC2, NT5DC3, NTAN1, NTM, NTMT1, NTN1, NTSR1, NUAK2, NUP88, NUTF2, NXN, NYAP1, OAS1, OAS2, OAS3, OASL, OAT, OBSCN, OLAH, OLFM2, OLR1, OPCML, OR51M1, ORAI1, ORAI3, OSGIN2, OTUD1, OVGP1, OXCT1, OXSR1, OXTR, P2RY1, P3H2, PAK1, PALLD, PALMD, PALS1, PAMR1, PAPLN, PAPPA, PAPSS2, PAQR4, PARM1, PARP1, PARP10, PARP12, PARP14, PARP9, PARVA, PASK, PATZ1, PAWR, PBK, PBX1, PBXIP1, PCBD1, PCBP4, PCDH18, PCED1B, PCMTD1, PCSK5, PCYOX1, PDE10A, PDE11A, PDE2A, PDE3A, PDE4B, PDE4C, PDE4D, PDE5A, PDE6D, PDE7B, PDGFRA, PDK4, PDLIM5, PDLIM7, PDPN, PDZRN3, PEG10, PELI2, PERP, PEX11B, PFDN1, PFKFB4, PFN2, PGAP4, PGAP6, PGBD5, PGF, PGPEP1, PHF3, PHKB, PHLDA1, PHLDA2, PI4K2B, PIAS3, PICALM, PIEZO1, PIEZO2, PIGH, PIGV, PIK3C3, PIM1, PIM2, PIM3, PIMREG, PISD, PITPNM3, PITRM1, PLA2G12A, PLA2G4A, PLA2G4C, PLAAT4, PLAU, PLCB4, PLD1, PLEKHA1, PLEKHA4, PLEKHA5, PLEKHB2, PLEKHH2, PLGRKT, PLIN2, PLK1, PLK2, PLP2, PLPP3, PLPPR2, PLS3, PLSCR1, PLXNA1, PMEL, PMM2, PNMA2, PNP, PNPLA3, PNPLA8, PNRC1, POC1A, POLD3, POMGNT1, POPDC1, POSTN, POU2F2, POU3F1, PPIA, PPIP5K2, PPM1D, PPP1R13L, PPP1R14B, PPP1R15A, PPP1R3C, PPP2R2D, PPP2R3A, PPP2R5C, PPP3CB, PPP6R1, PRC1, PRDX6, PRELID1, PRKACB, PRKAG1, PRKAR2A, PRKAR2B, PRKCA, PRKCD, PRKCH, PRKD1, PRKG2, PRPS1, PRR16, PRRX2, PRSS23, PRXL2A, PRXL2B, PRXL2C, PSAT1, PSG4, PSG5, PSKH1, PSMB10, PSMB2, PSMB7, PSMB8, PSMB9, PSMC3IP, PSMD2, PSMD8, PSMD9, PSME1, PSME2, PSMG1, PSRC1, PTGES, PTGFR, PTGS1, PTGS2, PTPN21, PTPRB, PTPRF, PTPRN, PTTG1, PTX3, PUS7L, PWP1, PXDC1, PXN, PYCR1, PYGB, QKI, QPCT, R3HDM4, RAB11A, RAB13, RAB15, RAB1A, RAB27B, RAB3B, RABGAP1L, RAC1, RACGAP1, RAF1, RAI14, RALB, RALY, RAMP1, RAP1B, RAP1GDS1, RARS2, RASA3, RASD1, RASGRP3, RASL11A, RASL12, RASSF1, RBFA, RBM24, RBM3, RBM45, RBM47, RBPJ, RCAN1, RCAN3, RCOR2, RDH5, REEP3, REL, RENBP, RFLNB, RGL1, RGMB, RGS10, RGS16, RGS18, RGS19, RGS2, RGS3, RGS4, RHBDD3, RHCG, RHOA, RIC1, RIGI, RIPOR2, RIPOR3, RNASEH1, RND3, RNF11, RNF112, RNF115, RNF14, RNF141, RNF144B, RNF20, RNF213, RNF34, RNF39, RNPEPL1, RPL10, RPL12, RPL14, RPL27A, RPL35, RPL7L1, RPS24, RPS27L, RPS5, RPS6KA2, RPS6KA4, RPS8, RRAD, RRAGD, RRAS, RRM2, RRP15, RSAD2, RSPO3, RTN2, RTN4, RTP4, RTTN, RUBCN, RUNDC3A, S100A10, S100A16, S1PR3, SAA1, SAA2, SACK1D, SAFB, SALL1, SAMD9, SAMD9L, SAMHD1, SART3, SAT1, SBDS, SBSN, SCARF2, SCD5, SCFD2, SCG5, SCN2B, SCN4B, SCN5A, SCNN1D, SCRN3, SDC1, SDC2, SDSL, SEC13, SEC14L1, SEC24D, SEC61A1, SECTM1, SELENOT, SELENOW, SEMA3C, SEMA4B, SEMA4C, SEMA6A, SEMA7A, SENP2, SEPTIN11, SEPTIN8, SERINC2, SERINC3, SERPINB2, SERPINE1, SERPINE2, SETD7, SEZ6L2, SFMBT2, SFRP1, SFT2D2, SFXN3, SGCD, SGK1, SGMS2, SGTB, SH3BP5L, SH3GL1, SH3GLB1, SHC3, SHC4, SHCBP1, SHFL, SHH, SHISA3, SHISAL1, SHLD2, SIGLEC15, SIK1, SIK2, SINHCAF, SIPA1L2, SIPA1L3, SKA1, SKA3, SLA, SLC11A2, SLC12A7, SLC12A8, SLC14A1, SLC15A3, SLC16A4, SLC16A6, SLC16A9, SLC17A5, SLC17A9, SLC18B1, SLC1A2, SLC20A1, SLC22A23, SLC22A4, SLC25A27, SLC25A43, SLC25A46, SLC27A4, SLC29A1, SLC29A4, SLC2A10, SLC2A6, SLC30A4, SLC35A4, SLC35B3, SLC35E4, SLC35F3, SLC35F5, SLC36A1, SLC38A12, SLC39A13, SLC39A14, SLC39A8, SLC3A2, SLC40A1, SLC43A2, SLC43A3, SLC44A3, SLC45A1, SLC46A1, SLC4A8, SLC5A2, SLC60A2, SLC66A3, SLC6A15, SLC7A1, SLC7A11, SLC7A14, SLC7A2, SLC7A8, SLC8A1, SLC9A7, SLC9D1, SLIT2, SMAD1, SMAGP, SMARCD3, SMIM38, SMOC1, SMTN, SMURF2, SMYD3, SNAPC1, SNCAIP, SNRPD3, SNTB1, SNX25, SNX4, SOD2, SOX11, SPAG4, SPAG5, SPARC, SPATA13, SPATS2L, SPC24, SPC25, SPCS3, SPIRE2, SPMIP1, SPOCD1, SPOCK1, SPP1, SPRY1, SPRY2, SPTLC2, SQOR, SQSTM1, SRA1, SRD5A3, SRM, SRXN1, SSNA1, SSRP1, SSTR1, ST3GAL1, ST6GALNAC3, ST6GALNAC4, STAC, STAM2, STAMBPL1, STARD4, STAT1, STAT2, STAT4, STAT5A, STC1, STC2, STK17B, STK25, STK39, STMP1, STOM, STOML1, STPG1, STX12, STX1B, STX2, STX7, STYX, SUCO, SULF1, SULT1C4, SUMO3, SUN1, SURF4, SUSD6, SV2A, SVEP1, SYAP1, SYNE2, SYNE3, SYNGR2, SYNGR3, SYNJ2BP, SYT11, SYT16, SYTL5, SZRD1, TACC3, TAF11L14, TAGLN, TAGLN2, TANGO2, TAP1, TAPBPL, TAX1BP3, TBC1D1, TBC1D10A, TBC1D2, TBC1D8B, TBCCD1, TBX3, TBXAS1, TCEAL7, TCF21, TCIM, TCP10L, TDG, TDP1, TEAD4, TEDC1, TENM3, TENT5A, TES, TFPI, TFPI2, TFRC, TGFB2, TGFBR1, TGFBR3, THBD, THBS1, THOC6, THSD1, THY1, TIAL1, TIGD2, TIMELESS, TK1, TLE3, TLR3, TM4SF1, TM4SF4, TMBIM1, TMCO1, TMCO4, TMED7, TMEM100, TMEM108, TMEM117, TMEM119, TMEM132A, TMEM132B, TMEM14C, TMEM156, TMEM175, TMEM176A, TMEM178B, TMEM200A, TMEM217, TMEM230, TMEM26, TMEM263, TMEM267, TMEM44, TMEM45A, TMEM47, TMEM50B, TMEM52B, TMEM9B, TMOD1, TMOD2, TMTC1, TMX4, TNC, TNFAIP2, TNFAIP3, TNFAIP8, TNFRSF12A, TNFRSF14, TNFRSF19, TNFRSF1B, TNFRSF21, TNFRSF9, TNFSF10, TNFSF13, TNFSF13B, TNFSF14, TNFSF15, TNFSF18, TNFSF4, TNIP1, TNNT1, TNS3, TNS4, TNXB, TOM1L2, TOMM34, TOP2A, TOP6BL, TOX2, TP53, TPCN1, TPM1, TPM3, TPRG1L, TPST1, TPST2, TPX2, TRAK1, TRAM1, TRAM2, TRANK1, TRAPPC12, TREM1, TRHDE, TRIM14, TRIM21, TRIM25, TRIM36, TRIM47, TRIM55, TRIM6, TRIM69, TRIP13, TROAP, TRPA1, TRPV2, TSEN15, TSHZ3, TSLP, TSPAN12, TSPAN18, TSPAN2, TSPAN5, TSPO, TSPYL2, TTC21A, TTC3, TTC32, TTC7B, TTK, TTLL12, TTLL7, TTYH3, TUBA1A, TUBA1B, TUBA1C, TUBB2A, TUBB4B, TUBB6, TUBGCP2, TWNK, TXNIP, TXNRD3, TYMP, TYMS, TYRO3, TYW1B, UACA, UBA7, UBASH3B, UBE2C, UBE2D2, UBE2E3, UBE2J1, UBE2L6, UBE2M, UBE2N, UBE3C, UBL3, UBR3, UCN2, UFM1, UGCG, ULBP2, UNC13A, UQCR11, USP18, USP46, VAMP3, VASH2, VCAM1, VEGFA, VEPH1, VEZT, VGF, VGLL3, VIM, VNN1, VNN2, VOPP1, VPS26B, VPS37B, VSIR, VTI1B, VWA5A, VWCE, WASHC2C, WDCP, WDR1, WDR41, WDR44, WDR62, WHRN, WIPF1, WNT5B, WRAP53, WSB2, WTAP, WWC1, XAF1, XPNPEP1, XYLT1, YARS1, YDJC, YIPF5, YPEL4, YWHAH, YWHAQ, YWHAZ, ZBTB21, ZBTB43, ZBTB47, ZC3H12A, ZC3H12C, ZCWPW1, ZDHHC1, ZDHHC16, ZDHHC23, ZHX3, ZMAT3, ZMIZ2, ZMYND19, ZNF300, ZNF331, ZNF395, ZNF408, ZNF462, ZNF638, ZNF667, ZNF697, ZNF703, ZNF740, ZNF768, ZNFX1, ZSCAN4, ZSWIM4, ZYX
Column: 41467_2025_57229_MOESM3_ESM.xlsx-MDM2i_IMR90_DE-Intersect_of_IR_P_IRRG_IR_and_IRHDM_IR

Genes (1591): ABCA1, ABCA10, ABCA6, ABCB1, ABCC3, ABCG2, ABHD17B, ABHD8, ABRACL, ACAA2, ACADM, ACO1, ACOT1, ACOT2, ACP2, ACP5, ACRV1, ACSL3, ACSL4, ACSL5, ACSS3, ACTBL2, ACTMAP, ACVRL1, ADAM17, ADAM28, ADAM8, ADAMTS13, ADAMTS9, ADAR, ADCY4, ADGRE5, ADGRF4, ADGRL1, ADGRL2, ADGRL3, ADGRV1, ADM, ADO, ADSS2, AFAP1L2, AFG2B, AGBL2, AGPAT3, AGT, AHCTF1, AHR, AIFM2, AIFM3, AKAP12, AKAP8L, AKR1B1, AKR1C1, AKR1C2, AKR1C3, ALAS1, ALDH1A2, ALDH3A2, AMDHD1, AMPD3, AMT, ANGPTL2, ANKDD1B, ANKRD10, ANKRD33, ANKRD33B, ANKRD35, ANKRD45, ANKS1A, ANKS6, ANKZF1, ANO3, ANXA2R, AOC2, AOC3, AP1AR, AP2B1, APBB3, API5, APLF, APOBEC3F, APOBEC3G, APOE, APOL1, APOL3, APOL6, APP, AQP3, ARC, AREG, ARHGAP17, ARHGAP20, ARHGAP28, ARHGAP30, ARHGAP4, ARHGEF19, ARIH1, ARMC5, ARMH1, ARRDC2, ASB2, ASB7, ASIC3, ASTN2, ATCAY, ATF3, ATF6B, ATF7IP, ATG2A, ATOH8, ATP13A1, ATP1B2, ATP2B1, ATP5MC2, ATP6V0D2, ATP8A1, ATP8B4, ATXN3, AVIL, AXDND1, B4GALT1, BACH2, BAG1, BAG5, BAIAP3, BAMBI, BATF2, BAZ2A, BBC3, BBS7, BCAS2, BCL2A1, BCL2L11, BCL6, BCO2, BDKRB1, BDKRB2, BEST1, BET1, BEX1, BEX2, BHLHE41, BICC1, BIRC3, BMERB1, BMP10, BMP2, BMP4, BMP5, BMP6, BPGM, BRIX1, BRMS1L, BSN, BST2, BTF3L4, BTG1, BTG3, BTN2A1, BTN3A1, BTN3A3, BZW1, C11orf58, C11orf65, C11orf71, C11orf96, C11orf98, C12orf60, C14orf132, C16orf86, C17orf100, C19orf38, C1QTNF1, C1QTNF4, C1QTNF7, C1S, C1orf115, C1orf116, C1orf162, C1orf198, C1orf226, C2, C20orf144, C21orf91, C2CD3, C3, C9orf152, CA9, CACHD1, CACNA1C, CACNA2D2, CACNB2, CALB2, CAPS2, CARD16, CASP1, CASP12, CASP4, CASP8, CASP8AP2, CATSPERE, CBR4, CC2D2A, CCDC102B, CCDC146, CCDC178, CCDC184, CCDC57, CCDC82, CCDC85B, CCK, CCL2, CCL26, CCL7, CCN3, CCNG2, CCNL1, CCP110, CCR7, CCT6A, CD163L1, CD200, CD2BP2, CD34, CD38, CD55, CD69, CD96, CDC14A, CDC42BPG, CDC50B, CDC5L, CDKN1C, CDKN2B, CDS2, CEBPD, CEBPZ, CECR2, CELF5, CELSR3, CEP192, CEP350, CEP43, CEP44, CEP76, CEP85L, CES3, CETN3, CFAP184, CFAP53, CFAP58, CFAP65, CFAP69, CFAP96, CFB, CFLAR, CFTR, CGNL1, CH25H, CHD2, CHD6, CHD8, CHEK2, CHGB, CHI3L1, CHL1, CHMP1B, CHMP4C, CHN1, CHRNB1, CHST1, CIAO2A, CIMAP1B, CISD2, CLCN2, CLCN7, CLDN15, CLDN23, CLDN7, CLDND1, CLEC11A, CLEC2B, CLGN, CLIC6, CLK1, CLMP, CLP1, CLSTN3, CMKLR1, CMPK2, CMTR1, CNBP, CNDP2, CNOT6L, CNOT7, CNOT8, CNP, CNTFR, CNTNAP1, COL11A2, COL20A1, COL24A1, COL4A5, COL4A6, COL9A2, COPG1, COX15, COX6B2, COXFA4, COXFA4L3, CPA5, CPLX4, CPM, CPSF3, CPT1A, CPT1C, CRABP2, CRACD, CREB5, CREBZF, CRISPLD1, CRNKL1, CSF1, CSF2, CSF3, CSGALNACT1, CSNK1E, CSNK1G3, CTAGE1, CTSC, CTSH, CTSK, CTSL, CTSS, CTXND1, CUL7, CUL9, CXCL1, CXCL10, CXCL11, CXCL16, CXCL2, CXCL3, CXCL5, CXCL6, CXCL8, CYB5R4, CYGB, CYP1A1, CYP1B1, CYP26B1, CYP27A1, CYP27B1, CYP2S1, CYP3A5, DAXX, DCAF11, DCAF13, DCAF4L1, DCUN1D4, DDB2, DDIT3, DDN, DDO, DDX10, DDX18, DDX21, DDX41, DDX5, DDX60, DDX60L, DENND2A, DEPTOR, DGKE, DGLUCY, DHRS2, DHRS4L2, DHX35, DHX36, DHX57, DHX58, DIO2, DIS3L, DLGAP1, DMKN, DMRTA2, DNAAF1, DNAAF2, DNAAF3, DNAH5, DNAH7, DNAJA1, DNAJC12, DNAJC2, DNALI1, DNHD1, DNPEP, DNTTIP2, DOC2A, DOCK3, DOCK4, DOCK6, DPF2, DPH2, DPH5, DPP4, DPP6, DRAXIN, DRC8, DTX2, DTX3, DTX3L, DYNC2H1, DYNLT2, DYNLT4, DYRK3, DYSF, DZIP3, EAF1, EARS2, EBF2, EBF3, EDNRB, EFCAB12, EFCC1, EFHB, EFHC2, EFNA1, EFNA2, EFNA5, EGFR, EGLN3, EHF, EID3, EIF2AK2, EIF2S1, EIF4B, ELAPOR1, ELAPOR2, ELF1, ELF3, ELL, ELL3, ELMOD2, ELOVL4, ELOVL7, ELP3, EN2, ENC1, ENO3, ENOSF1, ENOX1, EPB41L3, EPHA7, EPSTI1, ERAP1, ERAP2, EREG, ERFL, ERMN, ERN1, ERO1A, ESRRA, ETAA1, ETNK1, ETS2, ETV1, ETV7, EXD1, EXT1, EXTL3, EYA4, FAAH, FADS1, FAIM2, FAM110B, FAM117B, FAM120C, FAM135A, FAM13A, FAM169A, FAM43A, FASN, FASTKD1, FBXL20, FBXO32, FBXO42, FCMR, FDX1, FEM1B, FER1L6, FERMT3, FGF18, FGF2, FGFBP3, FGFR1, FGFR4, FHDC1, FHIP1A, FILIP1, FIP1L1, FJX1, FKBP9, FLCN, FLRT3, FLT3LG, FLVCR2, FMNL1, FMO2, FMR1, FNBP1L, FOLR3, FOSB, FOSL2, FOXD4, FOXF1, FOXH1, FOXK1, FOXL2, FOXO1, FOXQ1, FRAS1, FSD1L, FSTL4, FTH1, FYN, FZD3, G0S2, GABPA, GABRA2, GABRB3, GADD45G, GALNT1, GAREM1, GARNL3, GAS1, GBP1, GBP2, GCH1, GDAP1, GDAP2, GDF15, GDNF, GIPR, GK, GLDN, GLMN, GLP2R, GLS, GLT8D2, GNG7, GNPDA2, GNS, GON4L, GORAB, GPANK1, GPC5, GPCPD1, GPD2, GPNMB, GPR35, GPR37, GPR37L1, GPR65, GPR68, GPRASP1, GPRC5C, GPX4, GREM1, GRIN2A, GRIN2C, GRIN3A, GRIPAP1, GRK5, GSDMD, GSTM5, GSTO2, GTF2I, GTF2IRD2, GTPBP10, GUCY1A2, H2AC13, H2BC26, H2BC9, H4C16, H4C5, H4C9, HAP1, HAS3, HAVCR2, HBD, HBG2, HCN3, HECTD4, HELQ, HELZ2, HEPHL1, HERC5, HERC6, HES7, HEXIM1, HEXIM2, HFE, HFM1, HILPDA, HIVEP2, HK2, HLA-B, HLA-C, HLA-DMB, HLA-DOB, HLA-DPB1, HLTF, HMG20A, HMGCR, HNMT, HOOK2, HOXA5, HPD, HPS3, HR, HS6ST1, HSD11B1, HSF4, HSPA1B, HSPA6, HSPH1, HTATSF1, HTRA4, HYDIN, ICAM1, ICE1, IDH3B, IER3, IFI16, IFI27, IFI35, IFI44, IFI44L, IFI6, IFIH1, IFIT1, IFIT2, IFIT3, IFITM1, IFITM10, IFT74, IFT80, IFT81, IFT88, IGFBP1, IGFN1, IGHMBP2, IGSF8, IKBKE, IKZF3, IL11, IL12RB1, IL15RA, IL17RD, IL18, IL18R1, IL19, IL1A, IL1B, IL1R1, IL23A, IL24, IL2RB, IL33, IL33R, IL36RN, IL4I1, IL4R, IL6, IL7, IMPA1, INAFM1, INHBA, INSYN2A, INTS2, INTS5, IP6K3, IQGAP2, IQUB, IRAK2, IRAK3, IRF1, IRF2, IRF7, IRF9, IRS2, ISG15, ISG20, ISOC1, ITGAM, ITGB8, ITPR1, IWS1, JADE2, JAG1, JCHAIN, JUNB, JUP, KALRN, KANK3, KANSL1, KANSL1L, KBTBD4, KBTBD7, KBTBD8, KCNA3, KCNE3, KCNE5, KCNF1, KCNJ15, KCNJ6, KCNMB4, KCNN1, KCNN3, KCNQ3, KDM3A, KDM5A, KHDC4, KIAA1586, KIF25, KIF5C, KL, KLF15, KLF9, KLHDC7B, KLHL15, KLHL38, KLHL5, KLHL7, KLKB1, KTI12, KYNU, L1CAM, LAGE3, LAMA4, LAMB2, LAMP3, LARP7, LASP1NB, LBHD1, LBX2, LCA5, LCE2C, LEMD2, LEMD3, LGALS3BP, LGALS9, LGALSL, LIF, LIMCH1, LIPT1, LIPT2, LMAN2L, LMBR1L, LMO2, LMTK3, LNP1, LNX1, LONRF2, LONRF3, LPAR6, LPCAT1, LPXN, LRP12, LRP6, LRRC49, LRRC4B, LRRC56, LRRC61, LRRC66, LRRC7, LSG1, LSMEM1, LSMEM2, LTB4R, LTB4R2, LURAP1L, LXN, LY6E, LYN, LYSET, MAFB, MAGEF1, MAML2, MAN1A1, MAN2C1, MANBA, MAP2K1, MAP2K2, MAP2K6, MAP3K12, MAP3K2, MAP3K5, MAP3K8, MAP7D2, MAPK15, MAPK7, MAPK8IP2, MARS2, MATN3, MATN4, MAU2, MBD4, MBIP, MBTD1, MCMDC2, MCOLN3, MCPH1, MCTP1, MEDAG, MEIOC, MELTF, MERTK, METTL25B, MGA, MID2, MILR1, MIMS1, MITD1, MKX, MLH1, MLKL, MLLT3, MMD, MMP1, MMP12, MMP28, MMP3, MMP8, MOB3B, MOBP, MORF4L2, MORN3, MOV10, MRPL13, MRPL47, MRPS14, MRPS30, MSH4, MSI1, MST1, MT1A, MT1F, MT1G, MT1H, MT1M, MTCH2, MTERF1, MTHFD2L, MTMR12, MTREX, MTRR, MTUS1, MX1, MX2, MYBL1, MYD88, MYLIP, MYLK3, MYO15A, MYO15B, MYO1B, MYO1F, MYO3B, MZT2A, N4BP2, N4BP2L1, NAA16, NAALADL1, NAB1, NALF2, NAMPT, NAP1L1, NAPRT, NBDY, NBN, NCBP1, NCK1, NCOA7, NDNF, NDRG1, NDUFA5, NDUFB6, NECTIN2, NECTIN4, NEFM, NEK3, NFE2L2, NFKB2, NFKBIA, NFKBIB, NFKBIE, NFKBIL1, NFKBIZ, NFXL1, NGFR, NHLH1, NIBAN3, NINJ1, NIPSNAP3B, NKD2, NLGN3, NLGN4X, NME7, NOAZFP, NOL8, NOS1AP, NOTCH2NLC, NOVA1, NOXRED1, NPC1, NPC1L1, NPPB, NPR3, NR1H3, NR1I2, NR4A2, NR4A3, NR6A1, NRCAM, NRXN2, NSFL1C, NSL1, NT5C3A, NTN1, NUAK2, NUCB2, NUFIP1, NXT2, NYAP1, OARD1, OAS1, OAS3, OASL, OBSCN, ODAD3, ODAD4, ODF2L, OR8D1, OS9, OSBPL3, OSBPL7, OSGIN1, OSGIN2, OTUD1, OVGP1, OXER1, OXSM, P2RY1, P2RY11, P2RY2, PABPC1, PACC1, PAIP1, PAN2, PANK2, PANK3, PANX1, PAPLN, PAPSS1, PAQR6, PARD3, PARM1, PARP10, PARP12, PARP4, PARP6, PATL2, PAXBP1, PCDH18, PCLO, PCSK4, PCYT1B, PDE10A, PDE2A, PDE3A, PDE4B, PDE4C, PDE4D, PDE6B, PDGFD, PDK4, PDZRN3, PEG10, PELI3, PEMT, PFKFB3, PFKFB4, PGAP1, PHEX, PHF1, PHF3, PHIP, PHLDA1, PHLDB2, PIBF1, PID1, PIGO, PIGV, PIK3R3, PIM2, PIP5K1A, PISD, PITPNM1, PJVK, PKD1L1, PKD1L2, PKM, PLA2G4A, PLAU, PLCH1, PLCL2, PLEKHA4, PLEKHA5, PLEKHG1, PLK2, PLPP1, PLSCR1, PLSCR4, PLXNC1, PMEL, PMS1, PNMA2, PNN, POLG2, POLR1F, POMT2, POU2F2, POU3F1, PPARGC1A, PPAT, PPIL4, PPIP5K1, PPM1D, PPOX, PPP1R15A, PPP4R3B, PPTC7, PRCD, PRDM11, PRG4, PRICKLE2, PRKAR2B, PRKCH, PRKD1, PRKD2, PROCR, PROS1, PRPF40A, PRR18, PRR29, PRSS21, PRSS27, PRUNE1, PRXL2A, PSD3, PSG11, PSMA3, PSMB8, PSMB9, PSMD11, PTBP2, PTCH1, PTER, PTGDS, PTGER1, PTGER3, PTGES, PTGFR, PTGS2, PTP4A1, PTP4A2, PTPN6, PTPRQ, PTPRU, PUM3, PYCARD, PYGM, PYGO1, QPCT, QRFP, QSOX1, RAB20, RAB27B, RAB39B, RABGAP1, RABGGTB, RABL2B, RAD21L1, RAD51B, RALGPS2, RANBP3, RAPGEF5, RASEF, RASGEF1A, RASL11A, RASL11B, RASSF5, RB1, RBBP6, RBCK1, RBM26, RBM39, RBM47, RBP4, RC3H1, RCBTB2, REC8, RECQL5, REL, RELB, RELL1, REM2, RENBP, REPIN1, RESF1, RFTN1, RFX3, RGL1, RGPD2, RGS16, RGS17, RGS18, RGS2, RHBDD3, RHOBTB3, RHOU, RIC3, RICTOR, RIOK1, RIOK2, RIPK2, RIPK3, RIPOR2, RIPOR3, RND1, RNF112, RNF114, RNF144B, RNF149, RNF20, RNF216, RNF39, RNLS, ROR2, ROS1, RPL7, RPLP1, RPP25, RPRD1B, RPS12, RPS20, RPS27A, RPS6KA2, RPUSD2, RRAD, RRAGD, RSBN1, RSBN1L, RSL24D1, RSPO3, RSPRY1, RSRC2, RTL1, RTN4R, RTP4, RUNX3, RWDD3, RYBP, RYR1, SAA1, SALL4, SAMD5, SAMD9, SAMHD1, SAT1, SAXO2, SCAND3, SCAP, SCG3, SCG5, SCNN1A, SCPEP1, SCRT1, SDK1, SEC23IP, SEC61A2, SEMA3C, SEMA4F, SERPINB1, SERPINE2, SERPINF2, SETBP1, SETDB2, SFMBT2, SFN, SFR1, SH3TC1, SHB, SHC3, SHC4, SHE, SHH, SHISA2, SHISA3, SHOC1, SIK1, SIK2, SIK3, SIRT1, SIRT7, SKIL, SLA, SLC11A1, SLC11A2, SLC12A8, SLC15A3, SLC16A6, SLC16A7, SLC18B1, SLC22A17, SLC22A23, SLC23A2, SLC25A37, SLC27A3, SLC27A5, SLC2A5, SLC35D1, SLC35G2, SLC39A14, SLC39A8, SLC40A1, SLC49A3, SLC5A2, SLC6A15, SLC6A4, SLC7A11, SLC7A14, SLC8A3, SLC9A8, SLC9B2, SLCO5A1, SLF2, SLIT1, SLITRK6, SLK, SLX9, SMARCA5, SMCR8, SMIM15, SMIM38, SMIM43, SMOC1, SMOX, SMU1, SNAPC1, SNAPC4, SNCA, SNRNP48, SNTB1, SNX16, SNX19, SOBP, SOCS1, SOCS6, SOD2, SORBS2, SOWAHB, SPACDR, SPAG4, SPAG9, SPATA6L, SPDYA, SPEF1, SPIRE2, SPMIP1, SPNS2, SPRING1, SPRYD4, SPX, SQSTM1, SRFBP1, SRGN, SRR, SSTR2, ST13, ST8SIA1, STAG2, STARD13, STAT1, STAT4, STAT5A, STBD1, STC1, STC2, STEEP1, STK26, STX11, SUGP2, SULT1A1, SULT1C4, SULT2B1, SUPT7L, SUPV3L1, SUSD2, SUSD6, SUZ12, SYNGR3, SYP, SYT11, SYT17, SYT5, TAF1D, TAF4B, TAF7L, TAFA2, TAP1, TAP2, TAPBPL, TBC1D2B, TBC1D32, TBC1D7, TBCC, TBL1XR1, TBPL1, TCEAL7, TCF21, TCHH, TCIM, TDRD3, TEC, TECPR2, TENT5A, TEP1, TET2, TEX14, TEX22, TEX9, TFAP2C, TFPI2, TFRC, TGFB2, TGFBR1, TGOLN2, TGS1, THAP1, THAP12, THAP7, THAP9, THBD, THRB, THSD1, THSD7A, THUMPD2, THYN1, TIA1, TIGAR, TIGD1, TIGD2, TIMMDC1, TINCR, TJP1, TKFC, TLE4, TLR1, TLR3, TM4SF1, TM9SF1, TM9SF4, TMEM100, TMEM132A, TMEM140, TMEM150C, TMEM156, TMEM170A, TMEM18, TMEM182, TMEM186, TMEM26, TMEM38B, TMEM40, TMEM63C, TMEM64, TMEM71, TMEM87A, TMEM88, TMX4, TNFAIP2, TNFAIP3, TNFAIP6, TNFAIP8, TNFRSF1B, TNFRSF21, TNFRSF9, TNFSF10, TNFSF13B, TNFSF14, TNFSF15, TNFSF18, TNS4, TNXB, TOM1L1, TOMM22, TP53BP1, TPPP3, TPR, TRAF3IP2, TRAFD1, TRANK1, TREM1, TRIM14, TRIM21, TRIM25, TRIM3, TRIM35, TRIM36, TRIM5, TRIM56, TRIM69, TRIM73, TRMT11, TRMT13, TRMT1L, TRMT44, TRO, TRPA1, TRPC4, TRPM3, TRPV1, TRPV4, TSEN54, TSGA10, TSLP, TSN, TSNARE1, TSPAN12, TSPAN2, TTBK1, TTBK2, TTC32, TTC33, TTC39C, TUSC3, TUT1, TUT4, TXNL4B, TXNRD1, TYMP, TYW1, TYW1B, TYW3, UBA7, UBE2D1, UBE2L6, UBE3B, UBXN1, UBXN2B, UCN, UNC13A, UPP1, UQCC3, USF1, USP16, USP18, USP19, USP46, USP49, USP6, UTP25, UTRN, UTS2, VAPA, VCAM1, VGF, VMAC, VNN1, VPS18, VPS35, VPS50, VSIG10L, VTI1A, VWA5A, VWA5B2, WASHC2A, WASHC2C, WDR13, WDR19, WDR24, WDR35, WDR70, WDR81, WHRN, WIPF3, WLS, WNK2, WNT11, WNT2B, WTAP, XAF1, XPO4, XPO6, XRN2, YOD1, YPEL4, YTHDC1, YTHDF1, ZACN, ZBTB1, ZBTB21, ZBTB37, ZBTB41, ZBTB44, ZC3H12A, ZC3H12C, ZC3H15, ZCCHC12, ZCCHC2, ZCWPW1, ZDHHC14, ZDHHC17, ZDHHC23, ZFP1, ZFP36L1, ZFP37, ZFYVE16, ZKSCAN5, ZMYND12, ZNF112, ZNF133, ZNF146, ZNF181, ZNF182, ZNF195, ZNF230, ZNF236, ZNF267, ZNF268, ZNF274, ZNF304, ZNF317, ZNF322, ZNF324, ZNF326, ZNF33A, ZNF33B, ZNF345, ZNF358, ZNF408, ZNF420, ZNF44, ZNF442, ZNF461, ZNF462, ZNF467, ZNF503, ZNF512, ZNF513, ZNF518A, ZNF521, ZNF534, ZNF546, ZNF557, ZNF559-ZNF177, ZNF560, ZNF569, ZNF594, ZNF620, ZNF627, ZNF630, ZNF638, ZNF644, ZNF660, ZNF688, ZNF737, ZNF747, ZNF780B, ZNF805, ZNF81, ZNF829, ZNF850, ZNG1B, ZNHIT3, ZRANB1, ZSCAN20, ZSWIM8
Column: 41467_2025_57229_MOESM3_ESM.xlsx-MDM2i_IMR90_clusters-gene_name_1

Paper: PMC11882782 (part 2 of 3)
